Gene lists read by software from the paper's tables and supplementary files (Rummagene). Names were converted to human gene symbols, whatever the organism studied; row order is not kept.

Genes (316): PGAM5 C1QBP LYAR KRR1 NEMF SYNCRIP MCM3 HSPD1 WBP11 RPL27 SRRM2 RPLP0 H1-10 RPL18A MRPS27 SET RPS3A RPL12 RPL35 RPL11 EIF3F EIF3M IQGAP1 MRPS2 USP9X DRG1 ADAR FXR2 RCC2 ACTN4 SF3A3 DDX41 SAP18 RPS27 EPRS1 GTF2I YWHAQ SMC4 VDAC1 BYSL GIGYF2 WDR36 RPL29 RPL34 CKMT1A RPS20 FXR1 MFAP1 ZC3HAV1 SNRNP200 SNRNP40 SPTBN1 DDX21 ANAPC7 DDX18 RPL13A RPL36A RPSA ANAPC1 LARP1 RACK1 PSMD3 RPL30 DDX17 CSNK1E ACIN1 DHX36 PHGDH PSMC6 MRPS18B NME1 PTCD3 RBM4 PDCD11 SRSF3 ACTG1 IK GTPBP4 RPL28 SSBP1 EIF3D SART3 EIF2S3 DHX8 SF3B3 NOP58 RTCB MAPK1 TRAP1 CPSF1 HAT1 MRPS35 RPL5 RPS21 PPP2R2A RPL7A MRPS26 RPS7 SUPT16H CSNK2A2 CSNK2A1 TUFM SNRPA1 DARS1 IMPDH2 PRMT1 RPL10A HSPA1A EIF3H RPS5 RPS9 NOP56 MCM5 EEF2 MCAT YWHAG MRPL11 RPS15A RPS12 FIP1L1 SDC2 PRPF3 YWHAH AMOT RTRAF UBA1 ACTB DDX47 PRDX3 EIF3B YBX1 POLR1C CEP170 CCT2 PRPF31 RPS3 LARP7 PCBP2 MRPS9 RALY EIF4A1 IGF2BP3 RPL18 CCT3 RPL15 RPL32 COPS2 ME2 HUWE1 DEK NAP1L1 CLNS1A CPSF7 UQCRC2 RIOK1 ERH HSD17B10 NAT10 RPS14 MYH9 RPL3 RANGAP1 RPS8 PNO1 NME2 ALDH3A2 MRPS28 PDS5B CCT7 SLC16A1 RPL6 FARSA SLC25A13 HNRNPK RPN1 TCP1 ILF3 HP1BP3 EIF3A SF3B2 RPS6 SMC2 RAE1 CKAP5 SPTAN1 RBM10 EIF3I POLR2E SMARCA5 COPS4 RPS19 DKC1 NKRF MRPS7 THOC2 SF3A1 RPS15 HNRNPR BCAS2 HNRNPL RPS28 RPL17 ABCF1 RFC4 RPS4X CTCF NUDT21 ASCC3 ACLY MRPS23 RPS2 EEF1G LBR EIF5B RFC2 RPL10 RUVBL1 CCT8 RPS24 CDK4 RPL14 COPA RPS11 MTHFD2 RPL7 PRPF8 RPS10 CDC5L DHX30 RPL23 SART1 PYCR1 MTREX MRM3 PRPF4 RPS23 GLUD1 COPB2 GRSF1 FARSB POLR2B LTV1 RPL19 SRP14 MRPL15 SMC3 EIF3E RPL8 HSPH1 DDX1 HNRNPUL1 RPL22 EIF2S2 MRPS15 MRPS5 DHX15 CSDE1 EEF1B2 MRPS31 RPL35A DYNC1H1 YTHDC2 DHX37 DAP3 PES1 PRPS1 RPS26 POLR1A POP1 RPL31 PABPN1 DDX50 RPS25 TSR1 SLIT2 POLR3A SSRP1 PRPF6 NUMA1 EIF3C RPS13 RPS16 KCTD12 EFTUD2 SDHA RARS1 RPL36 SMU1 EIF3L RPL27A EIF3G TBL3 AHCY RPL21 RPS18 CCT4 USP39 RPL13 HTATSF1 RPL9 PSMD2 HSPA9 PRKDC CCT6A EXOSC1 SRPK1 CTPS1 PDIA6 ATP2A2 RPL26 MTDH MRPS22 PNPT1 UBA52 HDGFL2 SMC1A
Column: elife-98152-supp4.xlsx-Summary_IDRs_SERBP1_interactors-Unnamed_7

Genes (404): EIF4A3 UPF1 PLK4 HNRNPA2B1 G3BP1 SLBP SRPK2 REV3L MBD1 PHF6 TIA1 EIF4G1 POLI EDC3 GTF2F1 MAPT TRA2B ATXN2 RBMX CDK7 HSPB6 PTBP1 LMNA BNIP3L SSB LPXN DDX3X NUFIP1 SQSTM1 CAPN3 VIM MORF4L1 PSMC4 ALYREF SRRT SMAD7 APOBEC3G TAF15 THAP1 RORA ELAVL1 BASP1 RPL4 HSPA5 GATAD2A TERF1 ZNF593 OARD1 ERBIN XPC HSP90AA1 MED1 MAML1 HIF1A HDAC4 HLTF FMR1 TCF12 RBBP5 MDM2 TARDBP APEX1 SUZ12 SAMD4A H2AX CDK13 CELF1 HNRNPDL CAPZA1 MAPK14 STAG2 TNRC6C PIN1 CDKN2A RTF1 TCIM H1-5 TAX1BP3 GNL2 AR KPNB1 DYRK1A HNRNPC SUPT5H PPP1CA STAT1 SND1 WDR77 ATXN3 TAP2 NCBP1 MAGI1 ZFP36 TYMS SNRNP70 PDX1 PRPF19 AKAP8 ILF2 SUB1 PLRG1 EZR PRKAA2 IGF2BP1 DYRK3 SMARCA4 ZNF274 SURF6 AFF4 TBP SRSF2 ESRRA CNOT3 DHX9 YWHAB PHB2 SNRPF FHIT FASN SETD1A BDNF TJP1 KHDRBS1 YTHDF2 TERT KPNA2 CIRBP PRKACA TCERG1 S100A16 KIT TUBA1B BCL6 H1-0 FGF1 KMT2E NAA10 H1-4 SNU13 SRY KAT6A ZNF106 TEPSIN BLM SNAI1 H2BC11 XRCC1 VCP SETD1B CPSF6 EEF1D WDFY3 KARS1 DAXX ACACA MSL1 DNM1 RBPJ SMN1 RTN4 EIF2S1 EIF4E CBX4 CDC40 HNRNPM SUMO1 MACROH2A1 PQBP1 SNRPD2 DDX39B DCPS SKP2 MAT2A DNAJB1 NUCLEOLIN CARMIL1 LOC102724594 SF3B1 HSP90AB1 G3BP2 KHSRP SIRT2 AFDN SMURF2 CNOT1 DROSHA NR3C1 TP53 MSH6 PRKRIP1 MUS81 EWSR1 CNOT7 NXT1 RBM14 FEN1 POP7 CFL1 TAF1 SNRPD3 CAND1 ROCK1 TNRC6B DDB1 XRCC5 PARP2 PAX5 U2AF2 RMI2 SOX2 CDC34 HNRNPH1 NPM1 YWHAZ RUFY1 PARP1 SYNJ1 FLNA SPIN1 PPP2R1A HNRNPA0 FKBP3 RPL24 CDKN1A MAD2L2 SYN1 PRDX4 HSPA8 GADD45A AGER EIF5A PABPC1 MOB1A MATR3 SBDS HJURP TOP1 EIF4B CASP6 RPLP2 EPAS1 VRK1 SP140 HADHA MYCN EIF4E2 PEA15 WBP4 NONO SETD7 ADARB1 SNRPC CASK AGO2 NRIP1 PIAS2 PPIA RPL23A VAMP2 CNOT2 CPS1 KAT5 FBLIM1 CWC22 MAPK3 CAD GRB7 ATF4 PML HNRNPAB DDX23 DDX19B MPHOSPH8 PSMD4 H4C1 CHD4 ZC3H12A SPOP RARA PTPN6 GRB2 MALT1 PLS3 RBBP4 PIP4K2B POLR2H STAU1 YTHDF1 HNRNPA3 PRMT5 POLR2F CASC3 PAICS ELP1 KDM4A HNRNPA1 RBFOX1 APP YTHDC1 SLU7 CBX5 CDC25C ACTN1 RPP25 RPS6KA3 FBL DDX6 HSPA1B EIF4ENIF1 KDM5A PTPN13 EME1 PPP1R12A CBY1 PPP1R8 ZNF346 ZFP36L1 PAK6 RANBP2 CDCA8 YTHDF3 PLEKHM1 NACA HNRNPF MYC CAPRIN1 UBTF TOP2B NUP153 PHF8 PSIP1 CDK2 SNW1 CLEC3B TNPO1 IPO5 YWHAE RBBP7 IFI16 CIAPIN1 WRN HSPB1 NSD2 MBD4 TIAL1 FOXO4 MAGOH ABL1 HIKESHI PIM1 NBN EHMT2 POLR2A NOLC1 RBM39 PIAS3 NXF1 LARP4 DCAF1 ZNF217 PUF60 GEMIN5 CRY2 CD2BP2 MAD2L1BP SRSF7 CLTC P4HB USP7 SRRM1 SFPQ H2BC12 CA9 DDX5 UPF3B GLI3 PSPC1 RPS27A NLRP1 HDAC5 CPEB1 XPO1 SNRPA RFC1 PRKN PEX14 RCHY1 S100A13 TRIM25 PIN4 NOVA1 SRSF1 HNRNPD FUS POLG HIF3A WEE1 RAN XRCC6 RBM8A STON2 SRP19 OSBP TRIM28
Column: elife-98152-supp4.xlsx-IDPs_in_Organelles-Unnamed_1; elife-98152-supp9.xlsx-MO_IDPs-lists_of

Genes (887): FTO HNRNPUL1 MRPL23 PDIA3 SMU1 ANAPC7 RNF113A DDX18 HTATSF1 WBP11 SERBP1 ARL2 NF1 LSM3 RC3H1 RRP8 ARFGEF1 PDIA6 CCT3 SCNM1 THAP2 CENPH RBM25 HECTD1 CAMK2B MTREX PRMT1 SF3A1 NOCT USO1 WDR46 GET3 RIOX1 TGS1 PSMA4 RNMT ME2 DDX47 PACSIN2 DRG1 ILF3 SAP30L RPS15A IL15 LIMK1 PRPF40A C9orf72 NAT10 DCLRE1A PPIH PES1 RAB2A EPB41L3 MAF1 BRD1 ANAPC1 POLR2E RPS13 RTCB LBR TBCA BUD23 ANG RPAP2 RBM10 RPL11 POLR2K NUP43 RPL18 MRPS7 COPS3 KDM5D SYNCRIP DDX41 RPS26 GRSF1 APOE BAZ2A EPOR L3MBTL3 TUBB USP5 SRSF8 MLLT1 HSPD1 GLUD1 EPRS1 ZNF622 RPL28 VDAC1 WDR36 ACTB RBM19 STK24 CTSG SEPTIN11 RABGEF1 TBXA2R RPL30 UTP4 BCAS2 PCDH1 ASCC3 PA2G4 MRPL11 PCBP1 PSMC1 AP2M1 PPM1B RC3H2 SLIT2 ATP6V0A1 EIF4A2 MRPS35 NSF UBE2N RPSA PRP4K FANCD2 GTF2H5 PPIB HSF4 RPL32 LARP4B ANAPC11 POP1 EFTUD2 RPL18A PDHA1 ETV6 ILRUN AGO4 PDCD11 BCKDHB INPPL1 TMA16 HNRNPK CDC5L EIF3D MRPS15 EIF3C ITPKC MRPS2 DDX28 RPL13 CLK3 HP1BP3 PDS5B EEF1B2 PSMD8 GTPBP4 FARSA SP100 SYNE1 RPL5 NANOG FRG1 BTBD2 EEF2 SNRPB2 RSL24D1 NHEJ1 APTX RPS20 SIRT7 TIMM44 RPP40 PHF2 RPS15 CPSF7 MARS1 PRPF4 EXOSC8 AATF PLK3 RPL21 BRWD1 UTP6 FCF1 YWHAH NR0B1 RPL31 PSMD11 HTD2 CDCA7L PNO1 PSMC6 TRAIP RERG ZNF638 MOCS2 RPL8 ABCF1 DOC2A IMPDH2 LSM6 UBA52 CDK12 RPS2 IDH2 CTCF EXOSC1 HDGFL2 PRPF3 RBM4B SIRT1 VPS72 CAMK2D SRP14 SPRTN SF3B2 SARNP ERH RGS6 ZNF692 EEF1G RPL10A RPS3A SUPT16H RPS17 CKMT1A KCTD1 ASCC2 RUVBL2 HSPH1 PABPN1 RPL12 INO80B ACTN4 PGAM5 CENPP CSNK1A1 PYCARD CKAP5 SMC1A CHP2 FIP1L1 PSMD14 CDK8 DDX46 PUM3 NEK2 ZNF473 SLC25A13 RPS24 COPS4 SLC16A1 EEF1A1 UTP11 BAZ1B DHX15 AMOT HAT1 UTP15 HMOX1 UBLCP1 POLR1F TAB1 APOBEC3C CHRNA3 MFAP1 NF2 RRN3 RPS8 ARIH1 ITPR3 THOC7 CIRSR RBL2 RPS23 RETREG1 DEAF1 METTL1 SDC2 RACK1 DUX4 MRI1 RPL9 H1-10 TRAP1 EXOSC4 TRIM69 CCT7 PHF5A AICDA RIOK1 WDR55 CHD7 GIGYF2 DTL ATXN7 SET SNX15 BEND3 PRPF31 ABCB8 IK RPL29 SIX1 NKRF FBXW7 NIP7 CD2AP FMN2 PRKDC MPHOSPH10 BMAL2 PAFAH1B2 FANCG EIF2S3 TRIM41 WDR33 POLR2B C1QBP RAD17 RNF169 BYSL RPS19 POP4 RAE1 EMG1 PIAS1 UBD DACH1 PKMYT1 RCL1 PNKP NMT1 RBM3 MRPS22 MRPS28 KCTD12 DDX21 HNRNPR RPS9 NDUFB1 ACTR6 PPP1CC RPLP0 NME1 DAB2 DDX52 DNM2 DDX53 MNDA UCHL5 POLR3K TUFM ATXN1 ACTG1 MRPS5 ENDOV TUBB3 BARD1 OGG1 CUTC CCT8 SPTAN1 APOBEC3F MAP3K14 DNAJB9 CCT6A HIPK2 AP1B1 PUM2 HOMEZ PDK3 MAPK9 E2F5 SMARCA5 MCM3 DCP1A POLR1D THOC2 RBM4 RPL27 NUB1 PPIE EIF6 APBB1 MTDH GAPDH RNF135 DCP2 RRP9 PSMD1 LRRC47 LSM4 RANGAP1 PPP2R2A IGF2BP3 TSEN15 KLK6 RPS6 TRIM5 E2F8 METTL3 VPS51 ALDH3A2 UQCRC2 RPL36A LTV1 POLR2G GTF2H2 TUBA1A LSM2 NFATC4 PSMD12 DNAJC2 RPS10 DDX50 CSTB BPI GTPBP10 CCT2 WDR43 NOP56 YWHAG POLR1B NOL6 WDR12 CPSF1 KRR1 USPL1 CDK5 PRKAA1 CEBPA COPA PRMT2 RPS3 DHX8 DARS1 HSPA9 CRNKL1 GAR1 LANCL2 CENPW WT1 MBNL1 CCDC124 PSMA6 MYO1C SPC24 CDC14B SEC22B NIFK NHP2 TSEN34 SRP54 EIF5B RTRAF EIF3A SFMBT2 SART1 TREML1 MCAT CAMK4 TBL3 MRM2 COPB2 SRRM2 ADAR ETV4 ARHGAP32 NRDE2 TUT1 SMC4 SMNDC1 SNRNP200 CSNK1E LYAR MTHFD2 SMARCB1 SDE2 FGF18 MECOM VRK3 CAMTA1 POLR2D DGKZ PGAM1 EDF1 CEP85 RPL35A MRPS26 THOC1 TXN2 OLA1 ZEB2 NEMF CASP1 DDX17 SSRP1 HUS1 ITGB4 EEF1A2 UTP20 DNTTIP2 RPS12 TRMT10A RPS28 CHD5 YTHDC2 FEV RPL10 SART3 WDR3 SF3A2 RPS7 MYH10 ANP32B RPP38 MYSM1 IMP3 BMP2K PSMD2 CHCHD1 HDHD3 KIF2A RPL36 RPL38 RUVBL1 LANCL1 N4BP1 PUM1 HSPA1A IL16 KDM2B CD1E PPIG POLR1A PSMC5 NVL CEP170 CCR2 ZZZ3 PRDM5 FXR2 CNDP2 NME2 POLR3A POLR1G UTP3 ABHD14B MED27 KLF15 EAF1 PSMD13 STN1 HSD17B10 EXOSC5 DOCK1 SEPTIN6 RPL14 TRAF4 UTP18 PPP4R3A RPS18 EIF3I PHGDH SPATA2 RPL19 DIMT1 MCM5 NUMA1 TCP1 CMPK1 TCEA1 PIP4K2A METTL18 NOL10 THOC6 ACIN1 CSDE1 AGO3 FAM32A RPS16 AARS1 SCD SDHAF2 PFKP PNRC2 OGFOD1 SNRNP40 MKI67 CASP2 PRPF8 BMS1 NAP1L1 MAPK1 RIOX2 PARN STK17A RPP14 MYO10 SETMAR CSNK2A1 DGCR8 SCN5A RPL23 RPS5 PSME4 LEO1 RPS6KA6 SAP18 DDX1 RBM11 PCBP2 MACROD2 NPM2 PTCD3 EXOSC10 NMD3 TUBB2B ISG20 RCC2 RFC2 TDP2 ZFP91 PYCR1 SPTBN1 ALKBH2 OSGEP MRPS18B LSG1 RPS14 DHX37 RPS4X LHPP PIDD1 RPL7 POP5 MRPS27 DUSP11 CWC25 TUT4 NOP58 COPS2 RPS19BP1 TRIM21 DEK RPS11 ZCCHC17 TOP2A DAP3 UNC45A LDHA DENND1B NOL7 PHAX BCL11A ACADVL EIF3F RPL15 SUV39H1 POLR2I SMC2 RFXAP RPP21 PRMT6 RBPMS MRM3 ENO1 EIF2S2 CAPG SF3B3 LLPH EXOSC3 OASL ANKS1B HBP1 ZBTB33 SEPTIN7 ERI1 ALKBH5 USP9X AGO1 CSNK2A2 USP39 SSBP1 REXO2 SLC2A4RG RPL34 ZBTB16 HEATR1 SPTY2D1 HMBOX1 PRDX3 IQGAP1 PARP10 LIN28B MRPL15 GTF2I CTR9 THOC3 NUDT21 TLN2 ZC3HAV1 AK3 SRP68 SF3A3 MRPS9 UBE2T GEMIN2 APOBEC3A CDYL TAF13 LARP1 ERCC6 FARSB EIF3H LARP7 WRAP53 YWHAQ TOE1 RPS25 MRPS31 PRPF6 LSM10 ADAMTS4 RPN1 LIN28A CLNS1A RALY CXXC1 ZNF174 PRPF18 ZCCHC4 UBA1 RBBP6 RPL7A RPS21 RPL6 DFFB ELL INTS4 FBXO11 NOL3 EXOSC6 NUDT16 CLK2 MRPL40 RRP7A GLE1 ORC6 GPI LIPA EIF3G CCND2 DYNC1H1 DDX25 PLSCR1 SDHA DNTTIP1 CWC15 UPF3A CCT4 RPS27 IMP4 APOBEC3H CRADD DCAF13 PRPS1 EIF3E KIF5B RUNX3 API5 TXNRD1 SRPK1 JMJD6 RFC4 POLR1H RPL17 IDH3G CTPS1 FHL1 EXOSC2 IGF2BP2 JAK2 RARS1 CACTIN MRPS23 GTF2E2 NOP10 RPL3 GON7 EXOSC9 NAMPT DKC1 NLE1 SRSF3 HNRNPL KDM7A DSN1 AK6 FXR1 AK1 BRD2 TAF5L RPL13A PSMC3 PNPT1 CUL2 SYF2 RPTOR USH1G HUWE1 NRXN1 BCL9L LSM14A PANK1 CD180 CNOT9 ATP2A2 RPL35 KIF22 NAA50 ATM MYH9 MPHOSPH6 TNRC6A EEF1E1 YBX1 ANGEL2 NSUN5 RGS2 SMG6 APOBEC3B TRIM71 NR4A2 EIF3B WDR75 AHCY PSMD3 RPL26 GRK5 GTF2H4 SNRPA1 DHX36 UTP14A PRDX2 KIAA0319L KLHL7 GFAP PABPC3 EIF3M EIF4A1 POLR1E SGK1 CACNB4 EIF3L CDK4 ZFY COP1 PATL1 RBMY1A1 PIH1D1 RGS12 NGDN PER2 PSMC2 NSL1 SMC3 RNPS1 SEC14L3 FSCN1 IQSEC1 POLA1 ACLY TSR1 POLR2L TSG101 RPP30 DUSP10 ORC4 CARHSP1 RPL27A GET4 HSPB3 PWP2 RPL22 RNF20 PARP3 DHX30 POLR1C EXOSC7 PSMA2
Column: elife-98152-supp4.xlsx-IDPs_in_Organelles-Unnamed_3; elife-98152-supp9.xlsx-MO_IDPs-Unnamed_1

Genes (1605): RAD17 MBD4 ARL8B HIPK3 BTBD1 ALMS1 ZMPSTE24 RRM2B POLR3F RIF1 MMAA STK4 AK9 PSME3IP1 CILK1 TBC1D15 TIMM21 WTAP UBE2A CLIP4 VPS54 CAMKMT DDX59 AGTPBP1 RFC1 MRPS10 AGO1 ALG8 WDR35 NUP133 MAP3K2 UBE2G1 LAMTOR3 TAX1BP1 WWP1 CALU PMPCB HNRNPU TSLIG3A VAPA SNX14 TIPRL INPP1 PIBF1 ZNF287 LTN1 ATE1 LNPK CYP20A1 RFT1 OSGIN2 CAAP1 CWC15 TAF11 ATG4C ZC3H15 LCOR CDC27 DDX50 CDKN2AIP SF3B1 ANKRD17 RRAGD TOR1AIP1 SENP2 RELCH NBAS ACTR8 URI1 LCA5 AFDN APPL1 LEPROTL1 PAK1IP1 UPF2 CDC16 RAB8A MTRF1 FIG4 PCNX1 VPS72 POLD3 R3HCC1L USO1 UEVLD ZNF830 DCP2 NARS2 NDC1 VIRMA PTPN12 SEC24A OCIAD1 XPO7 TRA2B UTP18 EIF2B1 TMEM59 BUB3 CSNK1G3 SCAF11 DNAJB11 TLK1 ZNF711 ABCB7 POGK LRRC40 COG6 INPP5F CSNK1A1 CCT3 SLC71A1 KRIT1 ZNF529 PPP4R3A WRN SERBP1 TRIP4 AMD1 RPAP3 TTLL7 ZNF281 LANCL1 TMTC3 GFPT1 NBN BRWD1 SESN1 NFYB USP46 SQLE XRN1 MRPL42 HSPA9 ATP6V1D ANP32E OSBPL2 DMXL1 TNPO3 PARK7 GOLT1B LEO1 BPNT2 ACTR6 KLHL20 AIMP1 RSL24D1 PTCD3 DPH5 PPP6C PGGT1B UTP23 UBE4B LYSMD3 ZNF445 GIN1 ANXA7 CWF19L2 CCNC LSM5 CHD9 ANAPC16 PUM1 VBP1 FBXO30 CEP162 CRIPT KHDRBS1 SETD2 ABCD3 LRIF1 HELQ SPTLC1 GFM1 NDUFAF7 CREG1 RPP38 PRMT9 PDZD8 ZNF75A SLC36A4 ELMO2 SPTSSA DUS4L NSD1 TRAM1 NAF1 GNPNAT1 DNAJC13 WDR3 MOCS2 SUPT16H STK38L NRAS ERCC8 CASP9 ICE2 PIK3C3 RCOR3 ARHGAP5 NT5C2 LTA4H ITGB3BP FAM135A PPP6R3 ZCCHC7 LYST COMMD10 AFF4 PLRG1 CCT4 VCP FEM1C HSPA14 ERCC6L2 ECHDC1 MORF4L2 SPG21 WDR26 ELMOD2 IL6ST PHF3 USP4 AP1G1 KLHDC1 RCHY1 ANKRA2 CDK8 GXYLT1 UMPS UGGT1 MRFAP1L1 RLIM HINT3 KPNB1 PTBP2 RNF216 VRK1 ZNF568 TM9SF2 CLASP2 USP7 TOPBP1 VPS13C DCUN1D4 ZNF197 MED7 TRMT11 ZNF680 GFM2 NUP43 UTP6 MYO6 DYNC1LI1 YPEL2 BLMH RPP14 SNX13 TMEM106B INSIG2 DECR1 MANBA PGAP1 TTC13 C1GALT1C1 MORN2 GAPVD1 SRBD1 RRAGC XPO5 ZNF644 ECT2 TRIM33 CSTF3 GDI2 CTCF ZFAND6 UBR1 NUCB2 NDUFA5 COQ10B PRRC1 DLD MED8 NEMF POLR1E MRPL1 MTRR VKORC1L1 CCDC88A FBXO4 UBR2 BCAP29 ATP5MG ARIH1 TIA1 FSD1L KPNA6 GTF2H5 HSPA5 OSBPL8 SLC30A9 CBX5 RBM41 PEX3 MIER1 PSMA4 SCYL2 ABCE1 SLTM COPZ1 ADAM17 GPALPP1 SBNO1 CIRSR CNEP1R1 LCORL PRKAR2A BOD1L1 AIG1 LMAN1 FBXW11 SNW1 PSMD11 FLVCR1 ZMYM1 WARS2 RIOK2 TMEM62 ATAD1 SPAG16 RBM39 STAM GIGYF2 CCSER2 TRIM23 GABARAPL2 PEX13 MAN1A2 NGLY1 LMBR1 SCFD1 NSD3 COMMD8 SRP54 CCDC47 CNOT6 OSTM1 CCNT2 RLF ZNF607 ABCF1 INO80 DNAJC10 ZFP3 TRPC1 XPOT RAB2A MTMR9 TSG101 GNE ZFP30 TXNL4B FARP2 BRCC3 GTF2H3 MTERF3 YTHDF3 ZCCHC17 CEP97 PUM3 EVI5 ERLIN1 HLTF TM9SF3 NEK1 EI24 INTS7 MED17 RNF14 UPRT NEK4 CLOCK TSEN2 ACTR10 GGPS1 DDX46 PIGK PI4KB DNAAF2 RNGTT PSMA2 CASP8AP2 NDUFS4 TAB2 MAP4K3 KPNA1 RO60 PJA2 RBM28 UVRAG RNF103 PDS5A TFAM ARCN1 CYB5R4 CANX SACM1L ALG9 TMEM168 NCBP1 FMR1 CKAP5 AP1AR POLI CEP20 CUL5 SLC33A1 RBPJ ACSL3 CCT5 METTL4 YTHDC2 HOOK3 MTCH2 RRP15 PIGX SESTD1 ELAPOR2 SCAF4 EIF3H CMTM6 NAA35 FBH1 CSE1L PRKDC PBRM1 MIB1 CUL3 HMGXB4 GGNBP2 KLHL5 TAF12 CNOT1 UBE2D3 PSME4 SKP2 MRE11 CDC123 TMEM87B APPBP2 DDX23 EIF3M SIRT1 TRMT1L STAM2 RBM25 GPBP1 LRPPRC MLF1 MARCHF5 RNMT VPS45 CEP104 CHUK GNL2 SET NOAZFP USP47 PTS COMMD6 WAPL USP10 GTF2A1 USP14 IFT74 ETFDH ZBTB40 CFDP1 RAB8B TGOLN2 MPV17 NUP155 DDX42 HNRNPA2B1 MTF2 RFWD3 ESCO1 NUDT21 TSGA10 RBM18 USP34 POT1 DPM1 WDR89 LSM6 XPO4 PACRGL GPATCH2 EIF3A PANK3 GOLGA5 CDC73 UTP15 TMEM87A BBS5 POLR1F GART WDR70 RPL37A VAMP4 GCFC2 RARS1 MON2 POGLUT1 SUCO ITSN2 PGRMC2 SLC35D1 PPIG STX17 EIF4G3 CASD1 MFSD1 ZFYVE16 PPIL4 HAT1 DHX36 CNBP MRPL3 NAA38 DHX57 PDCD6IP LRP6 PEX1 SYNCRIP MOB1A TRIP11 KIF3A TAF1B MYNN MTDH GK5 TOGARAM1 RAF1 FUS MRPL19 KIF2A ESF1 TBK1 FAABTP FCF1 PKD2 PARN GON4L CCT7 TBC1D5 SREK1 TMEM9B PEX7 UBQLN1 SMU1 UBA2 UBL3 RABGAP1 DENND6A OS9 EDEM3 SLC35B3 LARP7 ZNF566 AP3B1 TUT4 ZNF84 ATP11B RNF139 SEL1L FAM76A DUSP12 KMT5B AZIN1 EXOSC2 TSEN15 APAF1 VPS4B ZNF510 HP1BP3 ABHD10 BCS1L ARL6IP5 COP1 SMAD5 SGCB SAR1A YEATS4 PPHLN1 DTWD1 WDR75 API5 TMEM126B ZRANB2 ABL2 ZNF507 ANO10 AKAP11 DBR1 SLC11A2 DR1 FBXO11 CDK13 ENY2 GMFB TSPAN31 LYRM7 MTMR2 ANGEL2 ERO1B ZNF675 TEX10 SEC23IP ARFGEF1 NHLRC2 EIF3E YAF2 TANK SCOC GALNT1 IBTK STT3B CDC42BPA TNKS XRN2 NUDT12 EIF4E3 ZNF280D ZNF22 HSPA13 USP48 CSDE1 GTF3C3 SRPK2 LNPEP TBL1XR1 SGCE RAP1GDS1 CPSF2 TAF2 UGDH ZNF141 DDX3X GLG1 CCP110 RAB2B CCT2 EMC7 DHX9 TTC27 FUCA1 PHF20 TFDP2 RIT1 SMARCAD1 RC3H2 SLC25A17 GMPS SUGT1 SLC25A36 DHX29 TIAL1 SWT1 NGDN PMS1 UBE2D1 ZBTB41 ARMC1 CEP57 BCLAF1 IFT25 CCNT1 ZBTB2 NR1D2 ARL13B AGGF1 DROSHA KTN1 SERAC1 SAR1B RAP1A GLMN THUMPD1 MRPL44 KIF5C PNPLA8 DPY30 ZUP1 UBE2D2 IVNS1ABP RBM17 CWC27 LIN54 RPRD1A SPOPL CDC50A ERCC4 TRPM7 ZNF280C EIF3L COG2 RNF214 DPP8 GOPC TPRKB BCCIP CMPK1 EIF2AK2 NUCKS1 SRP72 KIN FAF1 BBX MTIF3 YIPF4 FAM114A2 ATXN2 TBC1D31 ZNF639 PKN2 HDHD2 USP1 BRD8 NAP1L1 DCAF16 USP8 BNIP3L DHX32 ULK2 PWP1 NR3C1 GOLGB1 EIF4E CEP63 SLC25A40 HACD2 PSMC2 VIPAS39 SF3B3 KDM5A ELOVL6 MMUT IKZF5 MED1 GORASP2 SMIM8 RPAP2 POC5 ATP2C1 TMOD3 DIS3L TAF5L MIMS1 RRAGB SETDB2 PRP4K ZNF654 WDR41 HDAC2 MRPS9 ORC3 SDE2 NUB1 OSBPL9 INTS2 GALNT13 IPO8 PSIP1 SOS2 PRPF38A AGPS ME2 AEBP2 CAMSAP2 BPGM UBE2K SLMAP HBS1L RAB18 MDM2 DYNC1I2 NUP54 PHF6 CSNK2A2 FYTTD1 PDHB ERI1 EFHC1 IFRD1 MMADHC CBLL1 TXNDC12 PSMG2 CASP3 FAR1 FAM91A1 VPS29 NAPEPLD KPNA5 SCP2 NDUFAF1 HNRNPR MSANTD4 ELP2 ACAT1 ZNF81 PPIP5K2 NFXL1 FASTKD1 CNOT4 RALGAPA1 ETAA1 SLC22A15 PUM2 DRC8 DCUN1D5 BIRC2 DEGS1 ORC5 FAM204A ACAP2 COPS6 OTUD6B GSTCD PIKFYVE MAK16 GNPAT LONRF1 IFT52 EEF1AKMT2 ODF2L ZNF638 MRPS5 KDELR2 COG4 CTNNB1 DLG1 BRWD3 CISD2 IPO11 RAB23 DDX18 LRIG2 EXOC5 IFT46 PDK1 HSD17B4 NUP107 NIPSNAP2 HAUS6 ZBTB1 WAC HMGCLL1 TUBGCP3 SLC46A3 CLCN4 DDHD2 PTK2 USP13 RCOR1 MFF ST3GAL5 STX7 HECTD1 MFSD8 RBBP5 PLPBP ABRAXAS2 ANKRD12 ZNF623 TUBD1 HNRNPH3 SETX NUFIP2 BTBD8 UPF3B RFC2 MINDY3 PALS1 UBE2J1 SMCHD1 SLC35A5 DYM PCM1 EXOSC3 SLC35F5 DCAF5 SENP6 ZC3H6 PDHX PRKACB NRDC CRNKL1 PRKAA1 ERGIC2 ERP44 SAP30L VPS33A BBS7 SRFBP1 SLC30A5 MPHOSPH10 ZNF426 RWDD4 THUMPD3 RPL15 ZNF800 WASHC4 KDM3A VPS13B MTX2 SELENOI TRAPPC11 G2E3 GDAP2 XIAP SMC3 CEP70 E2F6 SLC30A7 POLK RNF170 PHTF2 MED14 CHCHD7 ALG5 SIKE1 KLHL24 KIF1B HSD17B12 AGL ZSCAN26 DNAJC18 GORAB DNAJC21 IFT88 SETD3 ZC3H7A MARK3 TRIT1 HNRNPLL NVL EIF2AK1 TFG CCDC126 TXNDC9 LUC7L2 POLH ZNF138 UBR5 TMX1 LEMD3 EXOSC1 GNAI3 EXOC4 TIMMDC1 ARF4 NSMCE2 IWS1 ZNF14 ZZZ3 PPP1R12B SC5D TMEM245 ACADSB VPS26A INIP TCEAL8 TMEM14C RAB10 RUFY1 ZNF148 SMIM15 INTS6 NUBPL CRBN PYROXD1 KATNAL1 POLR3B HACL1 SCAPER ANKRD13C FBXW2 ARNT CCDC112 MARCHF6 ZC2HC1A ARFIP1 CPSF6 SPOP CUL2 DNAJB4 PBX2 SNX4 RPP30 UBXN7 ELP3 ARIH2 MTO1 PPWD1 SECISBP2 SCARB2 NAE1 PPP1CC MED23 CROT HERC4 NOLC1 METTL14 PPM1B ZNF92 MCCC1 RALGAPB TMEM135 AIFM1 FAF2 ADK AASDHPPT C1GALT1 JAK2 KBTBD2 TMF1 MSMO1 ARL1 TAF7 LRBA RBM45 AGO4 TTF1 FRS2 MRPS27 CARF KIF16B SETD7 HERPUD2 STT3A SPAST UBE2F DARS1 AQR USP16 EBAG9 ZKSCAN1 ETF1 ZNF248 FAIM TRAPPC6B SNX27 HIBADH LARP4 SNX16 ETFRF1 SUPT20H CSPP1 RYK HNRNPD SOCS4 PPP2R2A RPA1 AKAP9 UBE2H ZNF140 PPP2R5A JRKL ARSK PAPOLG FUBP3 TPP2 HSBP1 DRG1 CDV3 MANEA AK2 USP24 MPDZ MED6 SPG11 IPO9 MMGT1 SF3B6 MFN1 SMIM14 UBE4A RSRC1 DIMT1 SOCS6 CHMP2B DIS3L2 COX20 TCAIM ZNF614 RRM1 SLU7 SNX2 TMEM68 PLEKHA3 PSMD5 RCN2 PHF14 GTPBP10 KAT6A AP3M1 DNTTIP2 RAB7A STAG2 UBLCP1 STK17A EYA3 CYRIB IPMK TMEM184C TASOR2 STX12 UCHL5 FBXL4 CSGALNACT2 HLCS CDC5L KPNA3 SRSF4 DHX15 MPHOSPH9 ARMCX3 CEP170 DSTYK STK39 ZNF410 ZNF146 WDFY1 RIOK1 DDX21 ATXN3 DOP1A RTCA CTDSPL2 WDR44 ZNF615 EXOC1 MIER3 NUCLEOLIN SPART NAA50 GPATCH2L IER3IP1 USPL1 DZIP3 PPP4R3B RAB1A MGAT5 MDM4 PRMT3 ZFR UQCRC2 SYT11 ZDHHC15 YAE1 TBPL1 RETREG1 ZMYM4 DPH6 PIGM CSTF1 ZNF438 ZNF326 PIK3CB CCDC82 ITGB1BP1 SOAT1 TRIM26 SHQ1 TFB1M ALG13 USP38 ATG14 MTR BBS9 TNKS2 THADA CACNA2D1 TYW2 NOL8 SSR2 LSG1 THRAP3 OPA1 PPP2CB WDR11 ATPSCKMT PRPF18 PHAX FER ZNF570 DNAJC27 BRMS1L FAM120B OTUD4 ADIPOR1 ZNF234 LATS1 ZNF451 HNRNPDL CRLS1 SAAL1 FUBP1 TBC1D23 KLHL9 PCNX4 MLH3 AGO3 INTS14 MCCC2 GET1 ADSS2 STRN CLCN3 ZNF718 NFX1 CHD1 PRKRA RSBN1L PCMTD1 KCTD3 IFT81 NLGN1 PRKAB2 LRCH2 HEATR5A KMT2E TBC1D19 ADNP FRA10AC1 PGM3 SEC11C SUCLG1 GOLPH3 NAA25 ZKSCAN5 AGPAT5 NF1 UCHL3 TRAF6 ZBTB14 BFAR TXNL1 TTC33 IFT38 RNF168 EIF5 TMCC1 STXBP3 AGFG1 MBD2 REV3L DCAF10 PPIL3 RARS2 BIRC6 INTS10 ALG6 SNRNP200 CAND1 SRR EPRS1 AFG1L BAZ1B ATF6 SENP7 CCDC91 ERAP1 UBXN4 IDH1 ZFAND1 ARL5B ARID4A DUS2 ALDH3A2 GTPBP8 POLR1B TMEM237 SPCS3 NFU1 TADA1 XPA UBA3 PDCD10 COIL FUCA2 MXD1 SSBP2 DDX6 KCTD20 RSRC2 ZNF627 RAB21 CETN3 ARL6 MFAP3 FNDC3A IDE THAP5 MDN1 EPC2 DICER1 RUFY2 TSN FCHO2 THOC7 TMEM209 DNAJC2 MRPL22 TRNT1 ASF1A SYF2 SCAF8 ODC1 DDX10 HELZ ZNF415 AKIRIN2 UBE3A CEP350 CPD EPS15 PRPF4 DDX47 CLINT1 MBNL1 BPNT1 FNTA DTWD2 PAPOLA RSPRY1 CSTF2T DCTN6 PHIP RPS24 IGIP EIF4A3 CDKL3 MINDY2 METAP2 VPS41 PARP1 ZNF682 ZNHIT6 ELP1 RPS6KC1 TARS1 FXR1 MCPH1 PDE7A RPS6KB1 PHKB PARL SNAPC3 CDKN1B PDCL SLC38A9 SLAIN2 COX18 GNAI1 SEC24B ERLEC1 HTATSF1 MBIP LRRFIP2 NSL1 NIPBL GOSR1 CEP85L HDGFL3 AKAP10 USP33 FIGNL1 ATR EXD2 TPMT FKTN USP39 GEMIN5 RAD21 LPGAT1 CMSS1 PLAA PPP1R21 HAUS2 ORC2 SMC2 NFKB1 DMTF1 SCCPDH SRSF7 CRYZL1 EML4 TOP2B ACBD3 XPO1 RSF1 DPY19L4 SLC12A6 LYPLAL1 NADK2 RICTOR CTR9 TMED2 CNOT8 RAB14 RBBP9 WASHC3 PCDHB4 ZNF277 UBE2G2 CWF19L1 METAP1 SREK1IP1 DNAJC24 NPAT LZIC UBR3 SSR1 DERL1 CEP135 HSPA4 HDLBP IFNAR1 THOC2 VTA1 CFAP97 IFIT5 ANAPC10 PIGN TMX3 ZFAND5 MLH1 MKLN1 P4HA1 ETNK1 TAOK1 ASCC1 TRIM2 SH3YL1 GCLC TGS1 DCAF1 ZMYM2 NOP58 XRCC4 ASH2L RNF7 PCGF5 VPS13D COPS4 VLDLR UXT MIOS STAU1 RMND1 ZNF461 KLHDC10 PABPC4 RNF20 DNAJC3 GTF2E1 SDAD1 RNF2 TTC1 TARS3 PUS7 ATG5 CBFA2T2 UTP11 ENOPH1 IREB2 TRMT5 JMY METTL13 TASOR CDC23 CNOT9 ZNF175 SEC63 HACE1 PAPSS1 PSMA1 FBXO3 HMGN4 DDX52 UBA6 CAPRIN1 RBM26 MTERF1 ZFP90 COPS5 JKAMP TNPO1 ZDHHC6 MTIF2 SCAMP1 ZDHHC17 RRP36 ZNF12 FAM221A CHD1L GOLM2 TENT2 WDR36 FAM120A CUL1 SNRNP48 SSR3 MYO9A TBCEL INTS8 RRP1B CNOT10 ARID4B PALB2 ZBED8L FBXO28 COPS2 ORC4 BTAF1 FAM193A VPS50 EIF2AK3 CAPN7 AGK SEPTIN7 HNRNPH1 KAT6B PPP1R15B DCTN4 TGFBRAP1 ATXN10 QRSL1 NCK1 MRPL39 TADA2A BCKDHB CCDC148 TXNDC15 LTV1 AATF NBR1 BMPR1A UTP20 ECD PHF20L1 GOLGA4 MAP3K7 RAB33B ZMYND11 LARS1 SFXN4 SLC25A16 TOR1AIP2 SMNDC1 FAM151B SPAG9 APEX1 MSH2 UFM1 KLHL8 PNPT1 MICU2 DDX1 RINT1 COPS3 SEC23B CRK SLC38A6 KIFBP RALA CPSF3 SLC25A46 SELENOT MSH6 SRSF3 RSL1D1 PPP4R1 CDKAL1 COMMD2 NOL10 RAD51C BZW1 MSRB2 METTL18 SKIL BBS10 NCOA7 COPB2 GALC RBM22 RBM23 PPA2 RIC1 TRIM24 ZNF143
Column: elife-98152-supp5.xlsx-Brain_Correlation-Brain_Hardy

Genes (351): CALR DDX18 KARS1 SLAIN2 RAB13 SDE2 ZNF217 PTK7 RRAGC YAP1 YY1 MAGOH CMPK1 PRPF38A EPS15 ABCE1 FZD7 MAP7D3 PKN2 SEC24B ZC3HAV1 SLC30A5 ZZZ3 EFTUD2 ABCD3 ABCB7 PDIA3 CDC73 CRNKL1 ACTR3 RBM15 COPB2 GPX8 SSX2IP TPM3 ECPAS CD2AP ICMT RAB3GAP2 GMDS LMAN1 GBP1 NUP133 STK3 SUPT16H ACADM ELOA DKC1 LRBA ADAM17 NAA15 AEBP2 WDR43 BACH1 ASB7 CUL4B USP1 SRP54 NRAS ERCC6L UBAP2L RBM8A CAPZA1 FBXO30 TRIP11 CRABP2 CPSF2 PGRMC2 NOTCH2 HDGF ANO6 HSP90AA1 MESD LRRC41 UPRT NCSTN ATF6 ZW10 TCEAL9 TRIP12 CPSF3 TEAD2 ASCC3 CTTNBP2NL PPM1G GALM SIX5 SLC16A1 MEX3C RLIM SMARCA5 GORAB SSB ARMCX3 NUCKS1 ESCO1 LIX1L PCDH18 KPNA6 NRDC PUM1 SUCLG2 SOAT1 TOR1AIP1 PRPF40A ACBD3 DDX1 WDHD1 HSPD1 UTP14A STRADB MPHOSPH10 CEBPZ PRKD3 PGM3 NOL10 SEC22B HNRNPU SIKE1 PI4K2B DDX19A EMC1 SEC31A PLS3 CCDC102A RPAP3 PPP4R3A EIF2AK3 WDR3 NSUN4 MCUR1 EPHB4 TXNDC12 FKBP10 RBBP8 NUP155 MRPL37 AJUBA EMILIN1 CD164 IQGAP2 METAP2 EIF3A ATL3 DEK STYX ARCN1 TMOD3 ARL13B EDEM3 YTHDF2 FUBP3 FBXO28 KIAA2013 MTHFD1 USP37 YBX3 TMEM164 REST SP3 GALNT4 PIP5K1A CALD1 UPF3B USP9X RANBP2 GNG5 MBD2 SMO MCM6 BCL2L12 TTC4 CAND1 CALU WDR75 GABPA SUCO MORC4 HIF1A YES1 ANKRD13C SYAP1 CDK2 GDAP2 RFC1 CDC5L CMTM3 GLMN ERI1 CUL4A G3BP1 PIK3C3 ZNF644 RNF138 SCAF11 MSH6 SERBP1 PDIA5 SHC1 SF3A3 ATP11C MYCBP AQR MCL1 DCLRE1B RPIA MCM3 TMCO1 SNW1 GXYLT1 ISG20L2 SLC39A1 XRCC5 AKIRIN1 PLOD2 SMCHD1 HDAC1 PSMD12 UBR7 GPX7 DOCK7 TLK1 UMPS NDC1 DR1 FAT1 DCPH1 GMPS CSTF2 DNTTIP2 FZD1 DLAT ZNF148 FERMT2 BCL10 MIER1 PPIG THRAP3 ZC3H14 SCAF8 SH3GLB1 KHDRBS1 NUCLEOLIN COL5A2 TXLNA PBDC1 MMP14 KTN1 PPP1CB PPP4R3B FLNA ESF1 KCTD3 SLC71A1 TIMCC MRPL19 TPR HS2ST1 LAMB2 TMTC3 ZNHIT6 SNIP1 PHF3 LAPTM4A NUS1 NKAP DDX20 PRKDC GANAB SEC63 PARP1 KTI12 EPRS1 SLC35D1 LRRC42 RAVER2 SLC30A7 HAT1 CEP43 PPIL4 CLIC4 EIF5B ZNF436 URB2 TOR1AIP2 RANBP9 NUP153 ZMYM4 NIFK CWC22 ARF6 ETF1 STT3A CAPRIN1 MOV10 DARS1 EIF2S1 PARS2 STAG2 MTDH APEX2 AK2 TOP1 CSDE1 COPS2 CCDC80 EFNA4 COPA PLRG1 CPT2 RAP2C ROCK1 TMX1 IPO4 ANP32E MRC2 TNPO1 GNL2 FUCA2 ADAM9 RCN1 PHF13 SYNCRIP RO60 IQGAP1 ARL6IP6 TRPS1 RARS1 COA7 HEATR1 KANK2 PGM2 GNAI3 KPNB1 KDELR3 GOLGA5 PDIA6 BTBD7 SNX7 KATNA1 NRBP1 SF3B4 PAPOLA AMMECR1 SZRD1 FNDC3B CLCC1 UTP11 RBM27 EIF2AK2 THOC2
Column: elife-98152-supp5.xlsx-Brain_Correlation-TCGA_GBM

Paper: PMC11820137 (part 2 of 9)
